Source: Rummagene, which extracts columns of genes from supplementary tables. Genes are given as human symbols even where the study used another organism, and not in the table's order.

Genes (2495): A2M, ABAT, ABCA1, ABCA2, ABCA8, ABCC8, ABHD2, ABI3, ABI3BP, ABLIM1, ABLIM3, ABRACL, ABTB2, ACAA2, ACADS, ACAP3, ACBD7, ACHE, ACKR1, ACKR3, ACSBG1, ACSL6, ACSM5, ACTA2, ACTL6B, ACTN1, ACTN2, ACY3, ADA2, ADAM11, ADAM22, ADAMTS1, ADAMTS15, ADAMTS4, ADAMTS9, ADAP1, ADAP2, ADARB2, ADCY1, ADCY2, ADCY5, ADCY8, ADCYAP1R1, ADD3, ADGRA1, ADGRB1, ADGRB3, ADGRE5, ADGRL2, ADGRL4, ADGRV1, ADHFE1, ADM, ADORA1, ADRA1B, AEBP1, AEN, AFAP1L2, AGAP2, AGER, AGT, AGTRAP, AHCYL1, AHNAK, AHR, AIF1, AIFM3, AJAP1, AK2, AK4, AK5, AKAP11, AKAP12, AKAP19, AKAP6, AKR1C3, ALCAM, ALDH1A1, ALDH1L1, ALDH2, ALDH4A1, ALDH5A1, ALDH6A1, ALDOC, ALOX5, ALOX5AP, ALPL, AMER2, AMER3, AMH, AMOT, AMOTL2, AMPH, AMT, AMZ1, ANGPT2, ANGPTL1, ANGPTL2, ANGPTL4, ANK1, ANK3, ANKRD22, ANKRD24, ANKRD35, ANKRD65, ANKS1B, ANLN, ANO5, ANO6, ANOS1, ANXA1, ANXA2, ANXA5, AOAH, AP3B2, APBB1IP, APLN, APLNR, APLP1, APOBEC3C, APOC1, APOD, APOE, APOL1, APOL4, APOLD1, AQP1, AQP4, AR, ARC, ARFGEF3, ARHGAP18, ARHGAP30, ARHGAP31, ARHGAP32, ARHGAP36, ARHGDIB, ARHGDIG, ARHGEF10L, ARHGEF37, ARHGEF4, ARID5A, ARK2C, ARL4A, ARL4C, ARL4D, ARPC1B, ARPP21, ARRB1, ARRDC2, ARSD, ARSF, ARX, ASAP3, ASCL1, ASF1B, ASIC1, ASIC3, ASIC4, ASPA, ASPDH, ASPHD1, ASS1, ATCAY, ATF3, ATOH8, ATP13A4, ATP1A2, ATP1A3, ATP1B1, ATP2B1, ATP2B2, ATP2B3, ATP6V1G2, ATP8A1, ATP8A2, ATP9A, ATRNL1, AURKB, AZGP1, B2M, B3GALT2, B3GAT2, B4GALNT1, B4GALNT4, BAIAP3, BASP1, BBOX1, BCAN, BCAS1, BCAT1, BCHE, BCL2A1, BCL2L12, BCL7A, BCR, BEST3, BEX1, BEX2, BEX5, BGN, BHLHE40, BHLHE41, BIN1, BIN2, BIRC5, BLM, BLNK, BMP2, BMP8B, BMPER, BMPR1B, BOK, BRINP1, BRINP2, BRINP3, BRSK2, BSN, BST2, BTBD17, BTN3A2, BUB1, BUB1B, C11orf96, C14orf132, C16orf89, C1QA, C1QB, C1QC, C1QL1, C1QL2, C1QL4, C1QTNF1, C1QTNF4, C1R, C1RL, C1S, C1orf115, C1orf162, C1orf198, C1orf226, C1orf54, C2CD4C, C2orf80, C3, C3AR1, C3orf70, C4A, C4B, C5AR1, CA10, CA11, CA12, CA14, CA2, CA4, CABCOCO1, CABLES1, CABP1, CACNA1A, CACNA1E, CACNA1G, CACNA2D1, CACNA2D2, CACNA2D3, CACNG2, CACNG3, CACNG4, CACNG8, CADM2, CADM3, CADPS, CADPS2, CALB2, CALCRL, CALD1, CALHM6, CALN1, CALU, CALY, CAMK1D, CAMK1G, CAMK2A, CAMK2B, CAMK2G, CAMK2N1, CAMK2N2, CAMK4, CAMKK1, CAMKV, CAMSAP3, CAP2, CAPG, CAPN5, CARD19, CARHSP1, CARMIL1, CARNS1, CASKIN1, CASP1, CASQ1, CAV1, CAVIN1, CAVIN2, CBLN1, CBR1, CBX7, CCDC136, CCDC163, CCDC184, CCDC3, CCDC80, CCDC85A, CCDC85B, CCK, CCL2, CCL3, CCL3L3, CCL4, CCL4L2, CCL5, CCN1, CCN2, CCN3, CCNA2, CCNB1, CCNB2, CCND1, CCND2, CCNL2, CCR1, CD14, CD151, CD163, CD24, CD248, CD276, CD300A, CD37, CD38, CD4, CD44, CD52, CD53, CD58, CD63, CD74, CD83, CD84, CD86, CD9, CD93, CD99, CDC20, CDC45, CDCA5, CDCA7, CDCA7L, CDCA8, CDH10, CDH13, CDH18, CDH20, CDH22, CDH4, CDHR1, CDK1, CDK18, CDK2, CDK5R1, CDK5R2, CDK6, CDKN1A, CDKN1C, CDKN2A, CDKN2B, CDKN2C, CDKN3, CDT1, CEBPA, CEBPB, CEBPD, CELF3, CELF4, CELF5, CELSR3, CEND1, CENPF, CENPM, CENPU, CENPV, CENPW, CEP55, CERCAM, CERS1, CFAP276, CFAP90, CFI, CH25H, CHADL, CHCHD10, CHD5, CHD7, CHGA, CHGB, CHI3L1, CHI3L2, CHL1, CHN1, CHRDL1, CHRM1, CHRM4, CHRNA4, CHRNB2, CHST1, CHST15, CHST2, CHST6, CHST8, CHST9, CIMAP3, CIT, CITED1, CKS2, CLCN4, CLDN10, CLDN11, CLDN5, CLEC2L, CLEC3B, CLEC7A, CLGN, CLIC1, CLIC4, CLSTN2, CLU, CLVS2, CMTM3, CMTM4, CMTM5, CNDP1, CNGA3, CNIH2, CNN2, CNN3, CNP, CNR1, CNTFR, CNTN1, CNTN2, CNTN3, CNTNAP2, CNTNAP4, COBL, COL11A1, COL11A2, COL16A1, COL18A1, COL1A1, COL1A2, COL20A1, COL22A1, COL23A1, COL26A1, COL28A1, COL3A1, COL4A1, COL4A2, COL4A5, COL5A2, COL5A3, COL6A1, COL6A2, COL8A2, COL9A2, COL9A3, COLEC12, COLGALT2, COPZ2, CORO6, COTL1, COX7A1, COXFA4L2, CP, CPE, CPEB3, CPLX1, CPLX2, CPM, CPNE4, CPNE5, CPNE6, CPQ, CPVL, CPXM1, CRABP2, CRACD, CRB2, CREB3L1, CREG2, CRISPLD1, CRLF1, CRTAC1, CRY2, CRYAB, CRYM, CRYZ, CSDC2, CSF1, CSF1R, CSF2RA, CSF3R, CSMD1, CSMD3, CSPG4, CSPG5, CSRP1, CSRP2, CST3, CTF1, CTNNA2, CTNNA3, CTSC, CTSH, CTSK, CTSS, CTSZ, CTTNBP2, CTXN1, CTXND1, CUX2, CX3CR1, CXCL10, CXCL14, CXCL16, CXCL2, CXCL8, CXCR4, CXXC4, CYB561, CYBA, CYBB, CYBRD1, CYFIP2, CYGB, CYP27A1, CYP2J2, CYS1, CYSTM1, CYTH4, CYTL1, DAAM2, DAPK1, DAPL1, DBNDD1, DBNDD2, DBX2, DCHS1, DCLK1, DCN, DCTD, DCX, DDIT4, DDN, DDR2, DDX25, DDX3Y, DEDD2, DEF6, DENND2A, DEPP1, DGCR6, DGKB, DGKG, DHCR24, DHRS3, DHRS9, DIO2, DIPK1C, DIRAS1, DIRAS2, DIRAS3, DISP3, DKK3, DLG2, DLG5, DLGAP1, DLGAP3, DLL1, DLL3, DMPK, DMTN, DNAJA4, DNAJC6, DNALI1, DNM1, DNM3, DOC2A, DOC2B, DOK5, DOK6, DPP10, DPY19L1, DPYD, DPYSL5, DRAM1, DRAXIN, DSCAM, DSCAML1, DST, DTL, DTX4, DUSP1, DUSP10, DUSP23, DUSP26, DUSP4, DUSP5, DUSP6, DUSP8, DUSP9, DYNC1I1, DYNLT3, E2F1, EBF4, EBI3, ECE1, ECE2, ECM2, ECSCR, EDA2R, EDIL3, EDN1, EDNRA, EDNRB, EEF1A2, EEPD1, EFEMP1, EFEMP2, EFHD1, EFNA1, EFNA2, EFNB2, EFNB3, EFS, EGFR, EGR1, EGR2, EGR3, EHD2, EHD3, EHD4, EIF1AY, EIF4EBP1, EIF5AL1, ELAVL2, ELAVL4, ELFN1, ELFN2, ELK3, ELMO1, ELMOD1, ELN, ELOVL1, ELOVL2, EMID1, EMILIN1, EMILIN3, EMP1, EMP3, EMX2, ENC1, ENG, ENHO, ENPP2, ENPP5, ENPP6, ENTPD2, ENTREP1, EPB41L3, EPCIP, EPHA4, EPHB1, EPHB6, EPHX2, ERAP2, ERBB3, ERBB4, ERMN, ETNPPL, ETS1, ETV1, ETV4, ETV5, EVA1B, EVA1C, EVI2A, EVI2B, EXTL1, EYA1, EYA2, EZH2, EZR, F13A1, F2R, F2RL1, F3, F5, FA2H, FAAH, FABP5, FABP7, FADS2, FAHD2B, FAIM2, FAM107A, FAM107B, FAM110B, FAM114A1, FAM131C, FAM133A, FAM13C, FAM163B, FAM167A, FAM171A1, FAM181A, FAM20C, FAM222A, FAM241B, FAM50B, FAM81A, FAM89A, FANCI, FAS, FASN, FAT1, FAT3, FBLL1, FBLN1, FBLN5, FBP1, FBXL16, FBXO17, FBXO2, FBXO32, FBXO41, FBXW4, FCER1G, FCGBP, FCGR1A, FCGR2A, FCGR3A, FCGRT, FCHSD2, FERMT1, FERMT3, FEZF2, FGF1, FGF12, FGFBP3, FGFR1, FGFR2, FGFR3, FGFRL1, FGL2, FHDC1, FHL3, FIBIN, FILIP1L, FKBP10, FKBP1B, FKBP5, FKBP9, FLNA, FLNC, FMOD, FN1, FNBP1L, FNDC10, FNDC5, FNDC9, FOLH1, FOLR2, FOS, FOSB, FOSL1, FOSL2, FOXD1, FOXF2, FOXG1, FOXJ1, FOXM1, FOXO6, FPR1, FPR3, FRAT1, FRMD3, FRMD5, FRMPD3, FRRS1L, FRY, FSCN1, FSD1, FSTL1, FSTL5, FTL, FUCA2, FUOM, FUT9, FXYD1, FXYD5, FXYD6, FXYD7, FYB1, FZD2, FZD7, G0S2, GABBR1, GABBR2, GABRA1, GABRA3, GABRA5, GABRB1, GABRB3, GABRD, GABRG1, GABRG2, GABRQ, GAD1, GAD2, GADD45A, GADD45B, GADD45G, GAL3ST1, GAL3ST4, GALNT13, GALNT15, GALNT17, GALNT9, GAP43, GAREM2, GAS1, GASK1A, GASK1B, GATM, GBP1, GBP2, GBP3, GBX2, GDA, GDAP1L1, GDF10, GDPD2, GEM, GFAP, GFPT2, GFRA1, GFRA2, GGH, GGT5, GIMAP2, GIMAP4, GINS1, GINS2, GJA1, GJA4, GJB1, GJB6, GJC2, GLCCI1, GLDN, GLIS3, GLMP, GLRA3, GLUD1, GLUL, GMFG, GMPR, GNAI1, GNAL, GNG12, GNG2, GNG3, GNG4, GNG5, GNG8, GOLGA7B, GOLGA8A, GOLGA8B, GPC2, GPC5, GPC6, GPD1, GPIHBP1, GPNMB, GPR153, GPR158, GPR162, GPR17, GPR183, GPR27, GPR3, GPR34, GPR37, GPR37L1, GPR62, GPR75, GPRASP1, GPRC5B, GPRIN1, GPSM3, GPX1, GPX3, GPX7, GRAMD1B, GRB10, GRHL3, GRIA1, GRIA2, GRIA4, GRID2, GRIK1, GRIK2, GRIK3, GRIN1, GRIN2C, GRM3, GSC, GSDMD, GSG1L, GSN, GSTM3, GSTM5, GSTT2B, GSX1, GTSE1, GUCY1A1, GUCY1A2, GUCY1B1, GYG2, GYPC, H1-2, H2AC25, H2AC6, H2AX, H2BC12, H2BC21, H2BC5, HAMP, HAP1, HAPLN1, HAPLN2, HAS2, HAVCR2, HBA2, HBB, HCK, HCLS1, HCN2, HCST, HDAC11, HDAC4, HDHD3, HEBP1, HEPH, HERC5, HES1, HES4, HES5, HES6, HEY2, HEYL, HHATL, HIF3A, HIP1R, HIPK2, HJURP, HK2, HLA-A, HLA-B, HLA-C, HLA-DMA, HLA-DMB, HLA-DOA, HLA-DPA1, HLA-DPB1, HLA-DQA1, HLA-DQA2, HLA-DQB1, HLA-DQB2, HLA-DRA, HLA-DRB1, HLA-DRB5, HLA-E, HLA-F, HLF, HMGB2, HMGCLL1, HMGCR, HMGCS1, HMGN5, HMOX1, HMX1, HOPX, HOXC4, HOXD8, HPCA, HPCAL4, HPGDS, HPR, HPRT1, HPS1, HPSE2, HR, HRH1, HRH3, HS3ST1, HS3ST2, HS3ST4, HS6ST2, HSD11B1, HSD17B6, HSF4, HSPA12A, HSPA1A, HSPA1B, HSPA2, HSPA6, HSPB1, HSPB6, HSPB8, HSPG2, HTATIP2, HTR2A, HVCN1, ICAM1, ICAM5, ID1, ID3, ID4, IDI1, IER3, IER5L, IFI16, IFI35, IFI44, IFI44L, IFI6, IFIT1, IFIT3, IFITM1, IFITM10, IFITM2, IFITM3, IGDCC4, IGF2, IGFBP2, IGFBP3, IGFBP4, IGFBP5, IGFBP6, IGFBP7, IGFBPL1, IGFN1, IGLON5, IGSF1, IGSF21, IGSF3, IGSF6, IGSF9B, IL10RA, IL11RA, IL13RA1, IL13RA2, IL17D, IL17RC, IL18, IL1B, IL1RAP, IL32, IL33, IL34, INA, INAFM1, INPP5D, INSIG1, INSM1, INSYN1, INSYN2A, INSYN2B, IP6K3, IQGAP1, IQGAP2, IQGAP3, IQSEC2, IQSEC3, IRF5, IRF7, IRF8, IRX1, IRX2, IRX3, ISG15, ISLR, ITGA5, ITGA7, ITGAM, ITGAX, ITGB1, ITGB2, ITGB4, ITGB5, ITGB8, ITM2C, ITPKA, ITPKC, ITPRIPL1, JADE3, JAG1, JAKMIP1, JCAD, JMJD1C, JPH3, JPH4, JPT2, JUN, JUNB, KANK2, KAT2A, KAT6B, KBTBD11, KCNAB1, KCNB1, KCNC1, KCNC2, KCND2, KCND3, KCNE4, KCNE5, KCNF1, KCNH3, KCNH8, KCNIP1, KCNIP2, KCNIP3, KCNIP4, KCNJ10, KCNJ11, KCNJ16, KCNJ3, KCNJ4, KCNJ9, KCNK1, KCNK2, KCNK3, KCNMB4, KCNN1, KCNN2, KCNN3, KCNQ2, KCNQ5, KCTD12, KCTD4, KDELR1, KDM5D, KHDRBS2, KIAA0040, KIAA0513, KIAA1549L, KIAA1671, KIAA1755, KIF11, KIF13A, KIF18B, KIF1A, KIF1B, KIF20A, KIF21B, KIF26A, KIF2C, KIF3A, KIF3C, KIF4A, KIF5A, KIF5C, KIFC1, KIFC2, KIRREL3, KIT, KITLG, KLF10, KLF15, KLF9, KLHDC8A, KLHDC9, KLHL25, KLHL26, KLHL32, KLHL4, KLK6, KLRC2, KLRC3, KLRC4, KNDC1, KPNA2, KSR2, L1CAM, LAIR1, LAMA4, LAMB1, LAMB2, LAMC1, LAMP5, LAPTM5, LASP1NB, LAT2, LBH, LCAT, LCNL1, LCP1, LCP2, LDAF1, LDB3, LDHA, LDHD, LDLR, LEFTY2, LENG8, LFNG, LGALS1, LGALS3, LGALS3BP, LGALS9, LGI1, LGI3, LGI4, LGR5, LHFPL2, LHFPL3, LHFPL6, LHPP, LHX2, LIFR, LILRA4, LILRB1, LILRB4, LIMA1, LIMS2, LINGO1, LITAF, LIX1, LMNA, LMNB1, LMO1, LMO2, LMO3, LMOD1, LMTK1, LONRF2, LOXL2, LOXL3, LPAR1, LPAR2, LPAR5, LPAR6, LPCAT1, LPCAT2, LPL, LRATD1, LRATD2, LRFN5, LRIG1, LRP1B, LRP4, LRRC10B, LRRC17, LRRC25, LRRC32, LRRC3B, LRRC55, LRRC8A, LRRN1, LRRN4CL, LRRTM1, LRRTM2, LRRTM3, LRRTM4, LRTM2, LSP1, LST1, LTBP1, LTBP4, LUM, LUZP2, LY6E, LY6H, LY86, LY96, LYN, LYNX1, LYPD1, LYPD6, LYVE1, LYZ, LZTS1, MACROH2A2, MAFB, MAFF, MAG, MAGEE2, MAL, MAL2, MAMDC4, MAML2, MAN1C1, MAOB, MAP1A, MAP1LC3A, MAP2, MAP3K5, MAP6D1, MAP7, MAP7D2, MAPK4, MAPK8IP2, MARCHF4, MARCHF8, MARVELD1, MASP1, MAST1, MATCAP1, MATK, MATN2, MBP, MCAM, MCHR1, MCM2, MCUB, MDFI, MDFIC, MDGA2, MDK, ME1, MEGF10, MEGF11, MELK, MEST, METRNL, MEX3A, MFAP4, MFGE8, MFNG, MFSD6, MGAT5B, MGP, MGST1, MICAL1, MICALL2, MIIP, MILR1, MKI67, MKRN3, MKX, MLC1, MMD2, MMP14, MMP15, MMP16, MMP17, MMP2, MMP24, MN1, MNDA, MOB3B, MOBP, MOG, MOXD1, MPEG1, MRAP2, MRC1, MRC2, MRO, MS4A4A, MS4A6A, MS4A7, MSMO1, MSN, MSR1, MST1, MSTN, MT-ATP6, MT-ATP8, MT-CYB, MT-ND1, MT-ND2, MT-ND3, MT-ND4, MT-ND4L, MT-ND5, MT-ND6, MT1E, MT1F, MT1G, MT1M, MT1X, MT2A, MT3, MTHFD2, MTMR11, MTMR7, MTSS1, MTSS2, MTURN, MVP, MX1, MXRA8, MYADM, MYBL2, MYBPC1, MYC, MYCBP2, MYCL, MYCN, MYD88, MYH7, MYL12A, MYL9, MYO16, MYO1B, MYO1F, MYO5A, MYOF, MYOM1, MYORG, MYRF, MYRIP, MYT1, MYT1L, NALCN, NALF1, NAMPT, NAP1L2, NAP1L3, NAPB, NAT16, NBEA, NCALD, NCAM2, NCAN, NCAPG, NCAPH, NCDN, NCEH1, NCF2, NCF4, NCKAP1L, NCS1, NDC80, NDNF, NDP, NDRG1, NDRG2, NDRG4, NEBL, NECAB1, NECAB2, NECTIN1, NEFH, NEFL, NEFM, NEGR1, NEK6, NELL2, NES, NET1, NETO1, NETO2, NEU4, NEURL1, NEUROD1, NFIA, NGEF, NGFR, NHSL3, NIBAN1, NICOL1, NID1, NINJ2, NIPAL3, NKAIN1, NKAIN2, NKAIN4, NKD1, NKX2-2, NKX6-2, NLGN4Y, NMB, NMI, NMNAT2, NMNAT3, NMRAL1, NMU, NNAT, NNMT, NOG, NOTCH1, NOTCH3, NOXA1, NPC2, NPIPA5, NPIPB15, NPM2, NPNT, NPPA, NPTX1, NPTX2, NPTXR, NPY, NR1D1, NR2E1, NR2F2, NR4A1, NRARP, NRG3, NRGN, NRIP3, NRM, NRN1, NRP2, NRSN1, NRXN1, NRXN2, NRXN3, NSG1, NSG2, NT5DC3, NT5E, NTM, NTN4, NTNG2, NTRK2, NTSR2, NUF2, NUP210, NUPR1, NUSAP1, NWD1, NXPH1, NXPH4, OAF, OAS1, OAS2, OAS3, OCIAD2, OGDHL, OGFRL1, OLFM1, OLFML2B, OLFML3, OLIG1, OLIG2, OLR1, OMG, OPALIN, OPCML, OPHN1, OSBPL11, OSGIN2, OSM, OSMR, OXTR, P2RX6, P2RX7, P2RY1, P2RY12, P2RY13, PABPC1L, PABPC5, PACSIN1, PACSIN3, PADI2, PAIP2B, PAK1, PAK3, PAK5, PAMR1, PANX2, PAPLN, PAQR6, PAQR8, PARM1, PARP10, PARP9, PARVG, PBK, PBX3, PBXIP1, PCBP3, PCBP4, PCDH15, PCDH7, PCDH8, PCDHB16, PCDHB2, PCDHB5, PCDHB7, PCDHB9, PCDHGB2, PCDHGB7, PCDHGC3, PCDHGC4, PCDHGC5, PCLAF, PCOLCE, PCOLCE2, PCP4, PCP4L1, PCSK1, PCSK1N, PCSK2, PCSK6, PDE1A, PDE1C, PDE2A, PDE4B, PDE6B, PDE8A, PDE8B, PDGFA, PDGFD, PDGFRA, PDIA2, PDIA4, PDK4, PDLIM1, PDLIM3, PDLIM4, PDLIM7, PDPN, PDYN, PDZD2, PDZD4, PEA15, PEBP4, PECAM1, PEG10, PEG3, PER1, PER3, PEX5L, PFKFB2, PGAP4, PGBD5, PGF, PGGHG, PGM2L1, PHACTR1, PHF21B, PHF24, PHGDH, PHKG1, PHLDA1, PHLDA3, PHYHD1, PHYHIP, PHYHIPL, PI16, PICK1, PID1, PIDD1, PIK3AP1, PIK3R1, PIM1, PIMREG, PIP4K2A, PIPOX, PIR, PIRT, PKIA, PKIB, PLA2G4A, PLA2G5, PLAAT1, PLAAT3, PLAAT4, PLAT, PLAU, PLAUR, PLCB1, PLCB2, PLCH2, PLCL1, PLCXD3, PLD4, PLEK, PLEKHA4, PLEKHA6, PLEKHB1, PLEKHH1, PLK1, PLK2, PLK3, PLLP, PLOD1, PLOD2, PLP1, PLP2, PLPP3, PLPP4, PLPPR1, PLPPR3, PLPPR4, PLPPR5, PLS3, PLSCR1, PLSCR4, PLTP, PLVAP, PLXDC2, PLXNA4, PLXNB3, PMP2, PMP22, PNCK, PNISR, PNMA3, PNMA6A, PNMA8B, PNPLA4, POC1A, PODN, POGLUT3, PON2, POU2AF3, POU3F4, PPCS, PPFIA2, PPIC, PPIF, PPM1L, PPP1R14A, PPP1R14C, PPP1R15A, PPP1R16B, PPP1R1A, PPP1R1B, PPP2R2C, PPP2R5A, PPP4R4, PRAM1, PRC1, PRDM8, PRDX1, PRDX6, PRIMA1, PRKAR1B, PRKAR2B, PRKCB, PRKCE, PRKCG, PRKCZ, PRKX, PRLHR, PROS1, PRPS2, PRR11, PRR18, PRR36, PRR7, PRRT2, PRSS35, PRXL2A, PSD, PSD2, PSMB8, PSMB9, PSRC1, PSTPIP1, PTAFR, PTCH1, PTGDS, PTGFRN, PTGS1, PTN, PTP4A3, PTPN5, PTPN6, PTPRC, PTPRD, PTPRN, PTPRN2, PTPRO, PTPRT, PTPRZ1, PTTG1, PTX3, PXDN, PYCARD, PYGL, PYGM, QNG1, QPCT, QPRT, RAB11FIP4, RAB15, RAB20, RAB27B, RAB32, RAB33A, RAB34, RAB36, RAB3A, RAB3C, RAB3IP, RAB6B, RAC2, RACGAP1, RAD51AP1, RADX, RALYL, RAMP3, RANBP3L, RAP1GAP, RAP2A, RAPGEF4, RAPGEF5, RAPGEFL1, RARRES2, RASAL1, RASD1, RASD2, RASGEF1C, RASGRF1, RASGRP1, RASL10A, RASL11B, RASL12, RASSF2, RASSF4, RBFOX1, RBFOX3, RBP1, RBP4, RBP7, RCAN2, RCC1, RCN3, RCOR2, RDH10, REC8, REEP1, REEP4, RENBP, REPS2, RET, RFTN1, RGCC, RGMB, RGN, RGR, RGS1, RGS10, RGS11, RGS14, RGS16, RGS19, RGS2, RGS20, RGS4, RGS6, RGS7, RGS7BP, RGS9, RHBDF1, RHBDF2, RHBDL1, RHBDL3, RHOB, RHOC, RHOJ, RHPN1, RHPN2, RICTOR, RIDA, RIMS2, RIMS3, RIMS4, RIN1, RIPPLY2, RIT2, RLBP1, RNASE1, RNASE2, RNASE6, RNASET2, RND1, RND2, RND3, RNF112, RNF135, RNF182, RNF19A, ROBO1, ROBO2, RORB, RPE65, RPH3A, RPL22L1, RPL39, RPL39L, RPLP0, RPRM, RPS2, RPS26, RPS3A, RPS4Y1, RPS6KA1, RRAS, RRM2, RSPH1, RSRP1, RTKN, RTN1, RTN4R, RTN4RL2, RTP5, RUNDC3A, RXRG, RYR1, S100A1, S100A10, S100A11, S100A13, S100A16, S100A3, S100A4, S100A6, S100A8, S100A9, S100B, S1PR1, S1PR3, S1PR5, SALL3, SAMD11, SAMD9, SAMD9L, SAMSN1, SAPCD2, SASH3, SAT1, SATB1, SCAMP5, SCARA3, SCD, SCG2, SCG3, SCG5, SCIN, SCN1A, SCN1B, SCN2A, SCN2B, SCN3A, SCN3B, SCN4B, SCNN1D, SCRT1, SCRT2, SCUBE2, SDC1, SDC2, SDC4, SDS, SEC14L5, SEC31B, SEC61G, SECTM1, SEL1L3, SELENBP1, SELENOM, SELENOP, SELL, SELPLG, SEMA3B, SEMA3C, SEMA3D, SEMA3G, SEMA4A, SEMA4D, SEMA5A, SEMA5B, SEMA6B, SEPTIN3, SEPTIN4, SEPTIN5, SERINC2, SERINC5, SERPINA1, SERPINB1, SERPINB6, SERPINE1, SERPINF1, SERPING1, SERPINH1, SERPINI1, SERTAD1, SEZ6, SEZ6L, SEZ6L2, SFRP1, SFRP2, SFRP4, SFTPD, SGK1, SGSM1, SH3GL2, SH3GL3, SH3PXD2A, SHANK1, SHANK2, SHANK3, SHC3, SHD, SHISA6, SHISA7, SHISA9, SHISAL1, SHROOM2, SHTN1, SIDT1, SIGLEC10, SIGLEC14, SIGLEC8, SIGLEC9, SIX1, SKA3, SKAP2, SLA, SLAIN1, SLAMF8, SLC10A4, SLC11A1, SLC12A5, SLC14A1, SLC15A2, SLC15A3, SLC16A3, SLC16A4, SLC16A9, SLC17A7, SLC1A1, SLC1A2, SLC1A3, SLC1A4, SLC1A5, SLC1A6, SLC22A6, SLC24A2, SLC24A3, SLC24A4, SLC25A18, SLC25A20, SLC25A27, SLC25A43, SLC25A48, SLC27A3, SLC29A2, SLC2A10, SLC2A13, SLC2A3, SLC2A4RG, SLC2A5, SLC32A1, SLC35F1, SLC35G2, SLC38A1, SLC39A12, SLC40A1, SLC43A3, SLC44A1, SLC44A3, SLC44A5, SLC45A3, SLC4A10, SLC4A3, SLC4A4, SLC51B, SLC5A11, SLC6A1, SLC6A11, SLC6A17, SLC6A9, SLC7A11, SLC7A14, SLC7A2, SLC7A7, SLC8A2, SLC8A3, SLCO1A2, SLCO1C1, SLCO2B1, SLIT1, SLITRK1, SLITRK3, SLN, SLPI, SMAD9, SMIM10, SMIM10L2B, SMIM18, SMIM3, SMIM45, SMOC1, SMPD3, SMS, SMYD2, SNAP25, SNAP91, SNCA, SNCAIP, SNCB, SNCG, SNORC, SNRNP70, SNTA1, SNTG1, SNX10, SNX22, SNX31, SOCS3, SOD2, SOD3, SORBS1, SORCS2, SORCS3, SORL1, SOWAHA, SOX11, SOX18, SOX3, SOX4, SOX6, SOX8, SOX9, SPARC, SPARCL1, SPATA6, SPC24, SPC25, SPHKAP, SPI1, SPINK8, SPOCD1, SPOCK1, SPOCK2, SPOCK3, SPON1, SPP1, SPRED1, SPRED2, SPRN, SPRY1, SPRY2, SPRY4, SPSB4, SPTBN2, SPX, SQOR, SRCIN1, SREBF1, SRGN, SRPX, SRPX2, SRRM3, SRRM4, SSH3, SSPN, SST, SSTR1, SSTR2, ST14, ST6GAL2, ST8SIA3, STAB1, STAC2, STARD4, STAT1, STAT5A, STC2, STEAP3, STING1, STK32A, STK32B, STK40, STMN2, STMN4, STOM, STON1, STON2, STOX1, STUM, STX1A, STX1B, STXBP1, STXBP5L, STXBP6, SULF1, SULF2, SULT1C4, SULT4A1, SUSD3, SUSD4, SUSD5, SV2B, SVOP, SWAP70, SYBU, SYDE1, SYK, SYN1, SYN2, SYNDIG1, SYNGR1, SYNGR2, SYNGR3, SYNJ2, SYNM, SYNPO, SYNPO2, SYNPR, SYP, SYT1, SYT13, SYT16, SYT4, SYT5, SYT6, SYT7, SYT9, SYTL2, SYTL4, TAC1, TACC3, TACR1, TAFA1, TAGLN, TAGLN2, TAGLN3, TAP1, TBX15, TBX2, TBXAS1, TCEAL5, TCEAL6, TCF12, TCF19, TCIM, TCIRG1, TEAD2, TEAD3, TEAD4, TEF, TENT5A, TF, TFPI, TFRC, TGFB1, TGFB1I1, TGFB2, TGFBI, TGFBR2, TGIF1, THBS1, THBS2, THEMIS2, THNSL2, THSD7A, THY1, TIMP1, TIMP4, TIPE2, TJP2, TK1, TLCD1, TLCD3B, TLE2, TLR1, TLR2, TLR4, TLR7, TM4SF1, TMBIM1, TMCC2, TMEFF2, TMEM100, TMEM106C, TMEM119, TMEM121, TMEM121B, TMEM125, TMEM130, TMEM132B, TMEM132C, TMEM132E, TMEM144, TMEM150C, TMEM151A, TMEM151B, TMEM158, TMEM160, TMEM163, TMEM176A, TMEM176B, TMEM178A, TMEM179, TMEM196, TMEM229A, TMEM235, TMEM255A, TMEM271, TMEM278, TMEM35A, TMEM47, TMEM51, TMEM63C, TMEM97, TMIE, TMIGD3, TMOD2, TMPRSS5, TMSB10, TMSB15A, TMSB4X, TMSB4Y, TMT1B, TNC, TNFAIP2, TNFAIP6, TNFRSF10B, TNFRSF12A, TNFRSF19, TNFRSF1A, TNFRSF1B, TNFRSF21, TNFSF10, TNFSF13B, TNK2, TNNT1, TNR, TNS3, TOP2A, TOX, TOX2, TOX3, TP53I3, TP53INP2, TPD52L1, TPM2, TPPP, TPPP3, TPST1, TPX2, TRAF4, TREM2, TRIB2, TRIB3, TRIL, TRIM14, TRIM21, TRIM22, TRIM36, TRIM47, TRIM67, TRIP10, TRIP4, TRIP6, TRNP1, TROAP, TSPAN11, TSPAN12, TSPAN13, TSPAN15, TSPAN18, TSPAN7, TSPO, TSPOAP1, TSPYL2, TSTD1, TTC9B, TTPA, TTYH1, TTYH2, TTYH3, TUB, TUBA1B, TUBA1C, TUBA4A, TUBB2A, TUBB4A, TUBB6, TUSC1, TUSC3, TYMP, TYMS, TYROBP, UBA7, UBE2C, UBE2QL1, UBE2S, UBE2T, UCHL1, UCN, UCP2, UGT8, UHRF1, UNC13A, UNC5A, UNC79, UNC80, UNC93B1, UPP1, USH1C, USP43, USP54, USP9Y, UST, UTY, VAMP5, VAMP8, VASN, VASP, VAT1L, VAV1, VAX2, VCAM1, VCAN, VEGFA, VEPH1, VGF, VIM, VIPR2, VPS13D, VSIG4, VSIR, VSNL1, VSTM2A, VSTM2B, VSTM2L, VWA1, VWF, VXN, WAS, WASF1, WASF3, WEE1, WIPF3, WLS, WNK2, WNT5A, WNT7B, WSB1, WSCD1, WSCD2, WWTR1, XKR8, XYLT1, YAP1, YBX1, YBX3, YDJC, YJEFN3, YPEL4, YWHAH, ZBTB16, ZCCHC12, ZCCHC24, ZDHHC1, ZDHHC11B, ZDHHC12, ZDHHC22, ZEB1, ZFP36, ZFPM2, ZFY, ZMAT1, ZMIZ1, ZNF25, ZNF385A, ZNF488, ZNF692, ZNF711, ZNF804A, ZWINT, ZYX
Column: Table_9.xlsx-WGCNA_Module_genes_TCGA-Supplementary_Table_9_WGCNA_module_genes_in_TCGA_cohort
Caption: a group of genes that could not be assigned to any module (Figure 9C, **Supplementary Table 9**)  Click here for additional data file

Paper: PMC9382657 (part 3 of 3)
